Paper: PMC2692559
Source: Rummagene, which extracts columns of genes from supplementary tables. Genes are given as human symbols even where the study used another organism, and not in the table's order.

Column: v1.xml-Table_1-Genetic_Information; v1.xml-Table_3-Gene
Genes (13): NFKB1, ADAR, STAT2, EIF2AK2, TYK2, JAK1, OAS1, IFNAR1, STAT1, MX1, IRF3, IFNAR2, IFNA1
